Paper: PMC7025658
Source: Rummagene, which extracts columns of genes from supplementary tables. Genes are given as human symbols even where the study used another organism, and not in the table's order.

Column: prom-11-49.nxml--Category
Caption: cancer, 2 reports were available only in abstract form. Finally, 33 studies were included (**Table 1**)  Identified Literature OverviewC4C1C2C6C3C5
Genes (5): C2, C3, C4A, C5, C6
